Paper: PMC2527324
Gene lists read by software from the paper's tables and supplementary files (Rummagene). Names were converted to human gene symbols, whatever the organism studied; row order is not kept.

Column: 1755-8794-1-25.nxml--Genes_within_the_region
Caption: and TP53 mutations were linked to CCNE1 (p = 0.006), or CCND1 (p = 0.0**4**)  Statistical analysis: CCND1, CCNE1, CDKN2A associations with clinico-pathological features and other gene alterationsAgeGenderHistologyTobaccoEGFRKRASSTK11TP53AKT-mTOR activation*CCND1CCNE1
Genes (11): ARL4A, FERD3L, HDAC9, ITGB8, MDGA2, PHF14, POLR1F, PRPS1L1, SCIN, TMEM106B, TWIST1

Column: 1755-8794-1-25.nxml--Unnamed_8
Genes (5): COL4A4, DCC, DSC3, MTAP, POU6F1

Column: 1755-8794-1-25.nxml--CDKN2A
Genes (6): CCND1, CCNE1, EGFR, KRAS, STK11, TP53

Column: 1755-8794-1-25-S4.xls-Feuil1-Unnamed_0
Caption: All homozygous deletions were found in the EGFR mutated group (Table 2). For the 2**4**  Additional file 4Shows the comparaison between the copy number estimated by the 50K SNP Array and qPCR  Click here for file
Genes (9): ALB, CCND1, CCNE1, CDKN2A, DCC, DSC3, DSG2, HDAC9, ITGB8

Column: 1755-8794-1-25-S2.xls-Feuil1-GENES
Caption: mutated tumors using aCGH package [15] showed that one region at 14q (p = 0.0**2**)  Additional file 2Shows detailed statistical analysis using aCGH package. p was corrected for multiple testing situations. One region at 14q and three regions at 7p show meaningful differences between EGFR mutated and non-mutated tumors  Click here for file
Genes (51): ADAM8, AFF3, AHSA1, ANKRD33, BCL9, BMPER, CCKAR, CCN4, CD55, CLK1, COPS2, CREB5, CTAGE1, EEF1A2, EGFR, ENAH, EPYC, FGF10, FOXP4, GABRA6, GINS2, IL31RA, IRS2, KAT6A, KCNT2, LPIN2, LRRC1, MAPK3, MCHR2, MEX3B, MYC, NCAM2, NUP50, PKIA, POTEB, PPL, PRDM9, PTGDR, PTGR3, RABGAP1L, RFX7, RIN3, RPL10L, RPS27A, RSAD2, SLC35F2, SNTG2, TBXAS1, TCF3, TPD52, ZFHX4

Column: 1755-8794-1-25-S2.xls-Feuil1-Unnamed_9
Genes (35): ACVRL1, AFF3, BCL7C, CCND3, CFH, DNAI2, EMC8, GABRA1, GABRG1, GALK2, HMOX2, IKBKB, ISM2, KERA, LGMN, MDGA2, MTIF2, MYOM1, NUP50, OR4N4, PARP12, PEX2, PLK2, PPIL3, PSCA, PTGER2, PTK6, RAB20, RBPJ, RICTOR, RNF144A, ROCK1, SRP9, TMEM18, TSHZ1

Column: 1755-8794-1-25-S2.xls-Feuil1-Unnamed_10
Genes (20): ACVR1B, BZW1, CFHR1, COL4A1, COX4I1, CUL5, DKK4, EPHX1, ESCO1, FGF7, FOXP4, GABRB2, HNF4A, KAT8, OR4M2, RPS17, RTEL1, RTN4, UPK3A, ZBTB10

Column: 1755-8794-1-25-S2.xls-Feuil1-Unnamed_11
Genes (12): ACAT1, ALKBH1, CFHR2, COL4A2, CPEB1, GOLGA5, IRF8, OR4N4, PTK7, SNRPD1, SOX18, TMEM63A

Column: 1755-8794-1-25-S2.xls-Feuil1-Unnamed_12
Genes (8): ABHD3, CFHR3, CHGA, IGH, LEFTY1, NPAT, SNW1, TPD52L2

Column: 1755-8794-1-25-S2.xls-Feuil1-Unnamed_13
Genes (6): ATM, CFHR4, MIB1, PYCR2, TNFRSF6B, TUBGCP5
